Source: Rummagene, which extracts columns of genes from supplementary tables. Genes are given as human symbols even where the study used another organism, and not in the table's order.

Genes (11): SH3BGRL2 NMNAT3 DMRTB1 TMEM106B CTNND2 FHIT CNTN6 CD5 LCT TMEM132C ABO
Column: MLF2-3-573-s001.xlsx-Table_S13-Genes_associated_with_microbiome_features_references

Paper: PMC11685832
